Source: Rummagene, which extracts columns of genes from supplementary tables. Genes are given as human symbols even where the study used another organism, and not in the table's order.

Genes (25): MARK2 SLC7A8 CLK3 CHST11 MAN2A1 GAREM1 CYB5B CACNA2D3 SLIT3 PDLIM5 VPS28 PGBD5 LRIG1 ZNF706 CR1L TNFSF14 KPTN SVOP PLB1 USP31 COL11A2 RAB5B ARSJ DROSHA VIPR2
Column: 41398_2020_Article_710.nxml--Gene
Caption: No DMPs passed EWAS significance (p = 8.8e–8), which corrects for all 568,**2**  Differentially methylated positions associated with ADHD and the ADHD PRSSLC7A8MARK2PDLIM5VPS28ZNF706IntergenicFAM59AGART, SONTNFSF14ARSJPGBD5LRIG1PLB1USP31KPTNDNAJB11, TBCCD1CHST11CLK3DROSHARAB5BVIPR2COL11A2SVOPSLIT3CR1LCYB5BCACNA2D3LOC100130015MAN2A1IGF2; INS-IGF2; IGF2AS

Genes (11): PLB1 CLK3 PDLIM5 MARK2 USP31 LRIG1 VIPR2 SLC7A8 CHST11 KPTN VPS28
Column: 41398_2020_710_MOESM6_ESM.xlsx-GeneHancer-Supplementary_Table_S9A_GeneHancer_regulatory_regions
Caption: Downstream interpretation of the associated DMPs was performed using Genetica (Table **S9**)  Supplemental Table S9

Genes (7): PDLIM5 SLC7A8 MARK2 GAREM1 ZNF706 VPS28 RBPMS
Column: 41398_2020_710_MOESM6_ESM.xlsx-ADHD-Supplementary_Table_S9B_Gene_annotated_to_the_top_hits_in_the_ADHD_vs_Control_model
Caption: Downstream interpretation of the associated DMPs was performed using Genetica (Table **S9**)  Supplemental Table S9

Genes (6): PDLIM5 VPS28 ZNF706 RBPMS SLC7A8 MARK2
Column: 41398_2020_710_MOESM6_ESM.xlsx-ADHD-Unnamed_1
Caption: Downstream interpretation of the associated DMPs was performed using Genetica (Table **S9**)  Supplemental Table S9

Genes (9): BMPR1B ZNF706 CEBPE NOL4 PDLIM5 GAREM1 MEP1B MARK2 RBPMS
Column: 41398_2020_710_MOESM6_ESM.xlsx-ADHD-Unnamed_23
Caption: Downstream interpretation of the associated DMPs was performed using Genetica (Table **S9**)  Supplemental Table S9

Genes (6): SLIT3 CYB5B COL11A2 CR1L VIPR2 RAB5B
Column: 41398_2020_710_MOESM6_ESM.xlsx-ADHD-by-sex-Supplementary_Table_S9C_Gene_annotated_to_the_top_hits_in_the_ADHD_x_Sex_model; 41398_2020_710_MOESM6_ESM.xlsx-ADHD-by-sex-Unnamed_1
Caption: Downstream interpretation of the associated DMPs was performed using Genetica (Table **S9**)  Supplemental Table S9

Genes (12): CHST11 TBCCD1 CLK3 LRIG1 ARSJ GART DNAJB11 PLB1 USP31 SON PGBD5 TNFSF14
Column: 41398_2020_710_MOESM6_ESM.xlsx-ADHD_PRS-Supplementary_Table_S9D_Gene_annotated_to_the_top_hits_in_the_PRS_model; 41398_2020_710_MOESM6_ESM.xlsx-ADHD_PRS-Unnamed_1
Caption: Downstream interpretation of the associated DMPs was performed using Genetica (Table **S9**)  Supplemental Table S9

Genes (37): EP400 OXNAD1 ZNF790 SMG8 RAB11FIP5 WDR27 SIAH3 NOTCH3 ZNF366 ANK3 ERI3 UBE2D1 BMPR1B IGLON5 ZFYVE28 REM2 RAPGEF5 POMGNT2 PRDM2 PPM1L JAK1 RPS6KA2 SLC7A8 CEBPG PHACTR3 GLIPR1L1 GAREM1 ADAMTSL3 NRF1 NEMF ZNF598 EXOSC2 TIAM1 TIMM44 PLXND1 DENND4B GSTA3
Column: 41398_2020_710_MOESM2_ESM.xlsx-ADHD_DMPs-Unnamed_12
Caption: 0.3% and 1.4%. The top 100 probes associated with ADHD are provided in Table **S5**  Supplemental Table S5

Genes (43): ADAMTS18 ZFAT CHST11 CLN6 ABCC1 LRIG1 HDAC4 GGA2 CBLN3 KLHL35 SPRY2 TNXB FAXC TUBGCP6 CLIP4 VWA2 FGF11 ZNF628 INO80D LPCAT1 KHDC1 CAMTA1 CCDC174 MAML3 ASIC2 FRY ZRANB1 VPS37D SLC35E1 DPY19L3 PIGK USP31 DUSP14 EHF ARSJ KPTN NPAS2 GBE1 PPIC COL5A1 SLITRK3 PGBD5 SLC17A6
Column: 41398_2020_710_MOESM2_ESM.xlsx-ADHD_PRS_DMPs-Unnamed_11
Caption: 0.3% and 1.4%. The top 100 probes associated with ADHD are provided in Table **S5**  Supplemental Table S5

Paper: PMC7026179
